Paper: PMC11396958
Gene lists read by software from the paper's tables and supplementary files (Rummagene). Names were converted to human gene symbols, whatever the organism studied; row order is not kept.

Column: 12933_2024_Article_2431.nxml-Table_1-Gene
Genes (16): ACVRL1, ASPN, BTD, C5, CNTN1, F7, GMPR2, HIBCH, LCT, LILRA5, NELL1, NME2, SAA1, SAA2, TP53I3, UROD

Column: 12933_2024_2431_MOESM1_ESM.xls-Table_S1-Unnamed_12
Genes (1721): A1BG, A4GALT, A4GNT, AASDHPPT, ABHD10, ABLIM3, ABO, ACAA1, ACADM, ACADSB, ACADVL, ACAN, ACAP2, ACAT1, ACAT2, ACBD6, ACBD7, ACE, ACOT13, ACP1, ACP5, ACP6, ACSF2, ACVRL1, ACY1, ACYP2, ADA2, ADAM22, ADAM23, ADAM9, ADAMTS13, ADAMTS5, ADAMTSL1, ADAMTSL2, ADGRE2, ADGRF5, ADGRG1, ADH1A, ADH1C, ADH4, ADH5, ADH6, ADH7, ADI1, ADIPOQ, ADK, ADM2, ADPRS, ADSS1, AFM, AGFG1, AGRN, AGRP, AGT, AHSG, AIF1L, AK1, AKR1A1, AKR1B1, AKR1C3, AKR1C4, AKR1D1, AKR7A2, AKR7A3, ALAD, ALCAM, ALDH1A1, ALDH2, ALDH3A1, ALDH3B1, ALDH6A1, ALDOB, ALDOC, ALKBH3, ALOX15B, ALPG, AMBP, AMIGO2, AMY1A, AMY2A, AMY2B, ANG, ANGPT1, ANGPT2, ANGPTL1, ANGPTL3, ANGPTL4, ANKRD27, ANTXR1, ANTXR2, ANXA1, ANXA11, ANXA2, ANXA4, ANXA5, ANXA7, AOC1, AOC2, AP1G2, AP2A2, AP4M1, APCS, APLP2, APMAP, APOA1, APOA4, APOA5, APOB, APOBEC3G, APOC1, APOC3, APOE, APOF, APOH, APOL1, APOL3, APP, APRT, ARB2A, ARF4, ARFIP1, ARG1, ARHGAP25, ARHGAP45, ARHGEF25, ARL3, ARL4D, ARPC1B, ARRB1, ARSA, ARSB, ARSK, ART3, ART4, AS3MT, ASAH2, ASF1A, ASGR1, ASIP, ASL, ASPH, ASPN, ASPRV1, ASRGL1, ATF6, ATOX1, ATP1B2, ATRN, ATXN3, AZGP1, B3GALT6, B3GAT3, B3GLCT, B3GNT2, B3GNT8, B4GALT1, B4GALT2, B4GALT6, B4GALT7, BCAM, BCAN, BCAT2, BCHE, BCL10, BDH2, BDNF, BET1L, BID, BIN1, BLVRB, BMP1, BMP7, BMPER, BOC, BOLA1, BOLA3, BPGM, BPHL, BPI, BPIFA2, BPIFB1, BPNT1, BPNT2, BRSK2, BST1, BTC, BTD, BTN3A3, BTNL8, C1QC, C1QL1, C1QTNF3, C1QTNF5, C1QTNF9, C1R, C1RL, C1S, C1orf198, C1orf56, C3, C4BPA, C5, C6, C7, C8G, C9, CA1, CA10, CA11, CA12, CA13, CA3, CA6, CA8, CACNA2D3, CACYBP, CADM1, CALB2, CALCB, CALCOCO2, CAMK2D, CAMP, CAPG, CAPN2, CASP3, CASS4, CAT, CBL, CBLN1, CBLN4, CBR1, CBR3, CCDC126, CCDC134, CCDC50, CCDC80, CCL11, CCL14, CCL15, CCL16, CCL17, CCL18, CCL19, CCL21, CCL22, CCL23, CCL25, CCL27, CCL28, CCL3, CCL3L1, CCL5, CCL7, CCL8, CCM2, CCN4, CCN5, CCNH, CCS, CCT5, CD109, CD14, CD160, CD177, CD200, CD200R1, CD209, CD244, CD248, CD274, CD300A, CD300C, CD33, CD36, CD4, CD46, CD48, CD55, CD58, CD59, CD5L, CD68, CD7, CD72, CD86, CD8A, CDCP1, CDH17, CDH5, CDHR5, CDKN1B, CDNF, CDON, CEACAM8, CEL, CELA2A, CEMIP2, CES1, CETN3, CFD, CFH, CFHR1, CFHR2, CFHR3, CFHR4, CFHR5, CFI, CFL2, CHAD, CHGA, CHGB, CHI3L1, CHI3L2, CHIT1, CHKB, CHL1, CHMP2B, CHRD, CHRDL2, CHST11, CHST12, CHST15, CHST4, CHST9, CILP2, CINP, CKMT1A, CKMT2, CLEC11A, CLEC12A, CLEC1B, CLEC3B, CLEC4C, CLEC4G, CLIC5, CLINT1, CLMP, CLN5, CLPS, CLSTN1, CLSTN2, CMBL, CMPK1, CNDP1, CNN1, CNP, CNPY3, CNRIP1, CNTFR, CNTN1, CNTN2, CNTN4, CNTN5, CNTNAP2, COCH, COL10A1, COL15A1, COL18A1, COL1A1, COL28A1, COL2A1, COL3A1, COL6A1, COL6A2, COL6A3, COL9A1, COLEC10, COLEC11, COLEC12, COLGALT1, COMP, COMT, CP, CPA4, CPB1, CPB2, CPLX1, CPLX2, CPM, CPN2, CPNE1, CPOX, CPQ, CPXM1, CPZ, CR1, CR2, CRABP2, CRADD, CRAT, CREB3L4, CREG1, CRELD1, CRH, CRHBP, CRIPTO, CRISP2, CRISPLD2, CRLF1, CRNN, CROT, CRP, CRTAC1, CRTAM, CRYBB1, CRYGD, CRYZ, CSF1R, CSF2RB, CSGALNACT2, CSK, CSRP1, CST1, CST2, CST3, CST4, CST5, CST6, CST7, CTRB1, CTRB2, CTSB, CTSD, CTSE, CTSF, CTSH, CTSO, CTSS, CTSV, CTSZ, CX3CL1, CXCL1, CXCL10, CXCL11, CXCL12, CXCL16, CXCL5, CXCL6, CXCL8, CXCL9, CYB5A, CYB5D2, CYB5R2, CYRIB, CYTL1, DAPK2, DAPP1, DARS1, DARS2, DBI, DBNL, DCLK1, DCTD, DCTPP1, DCXR, DDOST, DDT, DECR1, DECR2, DEF6, DEFA5, DEFB1, DEFB104A, DEFB4A, DHX58, DKK1, DKK3, DKKL1, DLD, DLK1, DLK2, DLL1, DLL4, DMKN, DNAJA4, DNAJB1, DNAJB11, DNAJB12, DNAJB14, DNAJB4, DNAJB6, DNAJB9, DNAJC10, DNAJC17, DNAJC27, DNAJC30, DNER, DNPH1, DOC2B, DOK2, DPEP1, DPEP2, DPP7, DPT, DPY30, DSC2, DSCAM, DSG2, DTD1, DTD2, DTX3L, DTYMK, DUSP28, DUT, DYNLL2, EBI3, ECH1, ECHS1, ECI1, ECI2, ECM1, EDAR, EDIL3, EFEMP1, EFNA3, EFNA5, EFNB2, EGF, EGFLAM, EGFR, EGLN1, EHBP1, EIF1AD, EIF2B1, ELANE, ELMO1, EMILIN3, ENDOU, ENG, ENGASE, ENO2, ENO3, ENPEP, ENPP2, ENPP5, ENPP6, ENPP7, ENTPD1, ENTPD5, ENTPD6, EPB41, EPHA1, EPHA10, EPHA2, EPHA4, EPHA5, EPHB1, EPHB2, EPHB4, EPHB6, EPO, ERAP1, ERAP2, ERBB3, ERLEC1, ERO1B, ESAM, ESD, ESM1, ESS2, ETFA, EVA1C, EVL, F10, F11, F13B, F2, F5, F7, FABP1, FABP2, FABP4, FAH, FAHD1, FAIM, FAM151A, FAM171A1, FAM171B, FAM177A1, FAM20A, FAM20B, FAM234B, FAM3B, FAM3D, FAP, FAS, FASN, FBLN1, FBLN5, FBP1, FBP2, FCER2, FCGR2A, FCGR2B, FCGR3A, FCGR3B, FCMR, FCN1, FCN2, FCN3, FCRL1, FCRL3, FCRL4, FCRL6, FCRLB, FER, FETUB, FGF2, FGF23, FGFBP1, FGFBP3, FGFR1, FGFR3, FGG, FGL1, FGL2, FGR, FH, FHIT, FIS1, FJX1, FKBP1B, FKBP2, FKBP4, FKBP7, FLII, FLRT2, FLRT3, FLT1, FLT4, FMOD, FN1, FOLH1, FOLR2, FOLR3, FOXO3, FRZB, FSTL1, FSTL3, FSTL4, FTCD, FTL, FUT3, FUT5, FUT8, G3BP1, GAA, GABARAPL2, GALNT13, GALNT16, GALP, GAPDH, GAS1, GAS6, GATM, GBP1, GBP2, GC, GCA, GCKR, GCLM, GDF15, GDI2, GFER, GFRA1, GFRA2, GFRAL, GFUS, GGH, GGPS1, GHR, GIP, GKN2, GLB1, GLCE, GLIPR1, GLIPR2, GLO1, GLRX, GLRX2, GLRX3, GLTPD2, GLUL, GM2A, GMDS, GMPR, GMPR2, GNLY, GNMT, GNPDA1, GNPNAT1, GNPTG, GNRH2, GNS, GOLM1, GOLM2, GP1BA, GP5, GP6, GPC1, GPC5, GPC6, GPCPD1, GPD1, GPN1, GPNMB, GPT, GPX7, GRAMD1C, GRAP, GRAP2, GREM1, GREM2, GRHPR, GRN, GSN, GSR, GSS, GSTA1, GSTM1, GSTM3, GSTM4, GSTO1, GSTP1, GSTT2B, GSTZ1, GUCA2B, GUK1, GUSB, GXYLT1, GZMA, GZMB, GZMK, GZMM, H1-10, H6PD, HABP4, HADH, HAGH, HAPLN1, HAPLN4, HAVCR1, HAVCR2, HBEGF, HBQ1, HBZ, HDGF, HDGFL3, HDHD2, HDHD3, HEBP1, HEXB, HEXIM1, HEXIM2, HGD, HGF, HGFAC, HHIP, HIBCH, HINT1, HK2, HMBS, HMGCS2, HMOX1, HNRNPAB, HOMER2, HP, HPCAL1, HPGDS, HPSE, HRG, HS3ST3B1, HS6ST1, HS6ST3, HSD17B14, HSF1, HSP90B1, HSPA13, HSPB1, HSPG2, HTATIP2, HTN3, HTRA1, HYAL1, IBSP, ICAM1, ICAM4, ICAM5, ICOSLG, IDH1, IDI1, IDI2, IDO1, IDUA, IFI16, IFIT3, IFNAR1, IFNGR1, IFNL3, IFNLR1, IGDCC4, IGF1R, IGF2R, IGFALS, IGFBP1, IGFBP2, IGFBP3, IGFBP4, IGFBP5, IGFBP6, IGFBP7, IGFLR1, IGLL1, IGLON5, IGSF3, IGSF8, IHH, IL10RB, IL11RA, IL12B, IL12RB1, IL15RA, IL16, IL17B, IL17RA, IL17RD, IL18R1, IL18RAP, IL1R1, IL1R2, IL1RAP, IL1RN, IL20RA, IL22, IL22RA2, IL27RA, IL2RA, IL2RB, IL33R, IL36R, IL5RA, IL6R, IL6ST, IL7R, IL9, INHBA, INHBB, INHBC, INPP5B, INSL5, INSR, IRAG1, IRAK4, IRF2, IRF3, ISG15, ISLR2, ISOC1, ITGA2, ITIH1, ITIH2, ITIH3, ITIH4, ITIH5, ITLN1, ITPA, ITPKA, IVD, JAG1, JUND, KCNAB2, KDR, KIAA1549L, KIR2DL3, KIR2DL4, KIRREL2, KIT, KL, KLB, KLC1, KLK10, KLK11, KLK12, KLK13, KLK14, KLK3, KLK7, KLK8, KLKB1, KLRB1, KNG1, KPNA2, KPNA6, KREMEN1, KRT1, KRT20, KRT5, KYAT3, KYNU, LACRT, LAG3, LAMC2, LANCL1, LAP3, LARGE1, LAYN, LBP, LCN1, LCN2, LCP1, LCT, LDHA, LDHB, LDHC, LDLRAP1, LEAP2, LECT2, LEFTY2, LEPR, LGALS2, LGALS3, LGALS3BP, LGALS4, LGALS9, LGALSL, LGMN, LGR4, LGR5, LHB, LIFR, LILRA2, LILRA4, LILRA5, LILRA6, LILRB1, LILRB2, LILRB3, LILRB5, LIMA1, LINGO1, LIPN, LMAN2, LMAN2L, LOXL3, LPO, LRIG1, LRIG3, LRP10, LRP11, LRP12, LRP4, LRP8, LRPAP1, LRRC15, LRRC32, LRRC4B, LRRC4C, LRRTM2, LRRTM4, LSAMP, LTBP4, LTF, LUM, LY75, LY9, LYPD3, LYPLAL1, LYVE1, LYZ, LZIC, MAGI2, MAN1A2, MAN1C1, MAN2B2, MANBA, MANEA, MANF, MANSC1, MANSC4, MAP1LC3A, MAP2K1, MAP2K3, MAP3K3, MAPK12, MAPK13, MAPK3, MAPK8, MAPK9, MAPKAPK2, MAPRE1, MAPRE2, MARK3, MASP1, MATN2, MATN3, MATN4, MAX, MBL2, MCEE, MCEMP1, MCF2L, MCL1, MDGA1, MDGA2, MDH1, MDK, MESD, MET, METAP1, METTL24, MFAP2, MFAP4, MFGE8, MFNG, MGAT1, MGAT2, MGAT4B, MGAT4C, MGP, MIA, MIF, MINPP1, MLN, MMAB, MMP1, MMP10, MMP12, MMP13, MMP16, MMP19, MMP2, MMP7, MMP8, MMP9, MPG, MPO, MPPED2, MPST, MRC1, MRC2, MSMB, MSMP, MSR1, MST1, MTHFD1, MTHFD2, MTHFS, MTHFSD, MTRF1L, MUC16, MUSK, MVD, MX1, MXRA7, MXRA8, MYBPC1, MYOC, MYOM2, MYORG, MYZAP, NAAA, NADK, NAGK, NAGLU, NAGPA, NANS, NAP1L4, NAPG, NAXE, NBL1, NCAM1, NCAM2, NCAN, NCF1, NCR1, NDE1, NDRG3, NDST1, NECTIN2, NECTIN4, NEGR1, NEK7, NELL1, NEO1, NETO1, NFASC, NFKB1, NHEJ1, NID1, NID2, NIT2, NLGN1, NLGN2, NMB, NME2, NME4, NMRAL1, NMRK1, NMT1, NMT2, NNMT, NOG, NOTCH1, NOTCH3, NOTUM, NPDC1, NPL, NPNT, NPPA, NPPB, NPTX1, NPTX2, NPTXR, NPW, NQO1, NQO2, NRBP1, NRCAM, NRP1, NRP2, NRXN3, NSF, NSFL1C, NT5C, NT5C2, NT5C3A, NT5C3B, NT5DC3, NT5E, NT5M, NTF3, NTM, NTN1, NTN4, NTNG1, NTRK2, NTRK3, NUCB1, NUDCD3, NUDT12, NUDT2, NUDT5, NUDT9, OAF, OBP2B, OGN, OLA1, OLFM1, OLFM2, OLFML3, OLR1, OMD, OMG, OPCML, OSMR, OVCA2, OXT, P4HB, PAICS, PAK4, PAM, PARK7, PARP1, PARVA, PATE4, PAWR, PCBD1, PCBD2, PCDH10, PCDH9, PCNP, PCOLCE, PCOLCE2, PCSK1, PCSK2, PCSK7, PCSK9, PCYOX1, PDCD1LG2, PDCD5, PDCD6, PDCD6IP, PDE4A, PDE5A, PDGFA, PDGFD, PDGFRA, PDGFRB, PDGFRL, PDHX, PDIA5, PDK1, PDLIM1, PDLIM4, PDXK, PEAR1, PEBP1, PECR, PELO, PENK, PEX14, PF4, PF4V1, PFKM, PGD, PGLS, PGLYRP1, PGLYRP2, PGLYRP3, PGM1, PGM2, PGP, PHPT1, PI3, PIANP, PIGR, PIK3CG, PILRA, PIP, PIP4K2A, PKDCC, PKLR, PKM, PKP2, PLA2G12B, PLA2G2A, PLA2G7, PLA2R1, PLAAT2, PLAT, PLAU, PLAUR, PLCG1, PLCG2, PLD3, PLEK, PLEKHA1, PLEKHA7, PLG, PLOD2, PLOD3, PLTP, PLXNA1, PLXNA4, PLXNB2, PLXNC1, PLXND1, PMEL, PMM1, PMM2, PMVK, PNKP, PNLIP, PNLIPRP1, PNLIPRP2, PNP, POFUT1, POFUT3, POGLUT1, POGLUT3, POLI, POLM, POMC, POMGNT2, POR, POSTN, PPA1, PPA2, PPCS, PPIC, PPID, PPIE, PPIH, PPIL1, PPP1R14A, PPP1R1A, PPP2R5A, PPT1, PRCP, PRDX1, PRDX6, PREP, PRG3, PRKCA, PRKCB, PRKCSH, PROC, PROK2, PROS1, PRPSAP1, PRPSAP2, PRSS1, PRSS2, PRSS22, PRSS27, PRSS3, PRSS57, PRSS8, PRTN3, PRXL2A, PSAP, PSAPL1, PSAT1, PSG3, PSG4, PSG5, PSG7, PSG9, PSMB1, PSMB4, PSMD9, PSME1, PSME2, PTEN, PTGDS, PTGES2, PTGFRN, PTGR1, PTGR3, PTHLH, PTK7, PTN, PTPN7, PTPN9, PTPRJ, PTPRS, PTPRU, PXDN, PYGL, PYY, PZP, QDPR, QPCT, QPCTL, QSOX2, RAB1A, RAB21, RAB22A, RAB31, RAB6B, RAD23B, RAD51D, RALB, RAP1GDS1, RARRES1, RARRES2, RBM17, RBP1, RBP4, RBP5, RBP7, RCAN1, RCN1, RECQL, REG1A, REG1B, REG3A, REG3G, REG4, RELT, REN, RET, RETN, REXO2, RFESD, RFK, RGMA, RGMB, RGS18, RHOC, RIDA, RIGI, RIPK2, RMDN1, RNASE1, RNASE2, RNASE3, RNASE4, RNASE6, RNASET2, RNPEP, ROBO1, ROBO2, ROR1, ROR2, RPE, RPIA, RPN1, RPS6KA1, RRM1, RRM2B, RSPO1, RSPO3, RSPO4, RTN4IP1, RTN4R, RTP4, S100A12, S100A14, S100A16, S100A2, S100A4, S100A6, S100A7, S100A9, SAA1, SAA2, SAA4, SAR1A, SARS2, SAT2, SBDS, SCARA5, SCARF1, SCARF2, SCG3, SCGB3A1, SCGN, SCIN, SCO2, SCUBE1, SCUBE3, SDCBP2, SDF2, SDF2L1, SDSL, SECTM1, SELE, SELENOM, SELENOW, SELL, SELP, SELPLG, SEMA3C, SEMA3E, SEMA3G, SEMA4A, SEMA4C, SEMA4D, SEMA5A, SEMA6A, SEMA6B, SEMA7A, SEPSECS, SERPINA1, SERPINA10, SERPINA11, SERPINA12, SERPINA3, SERPINA4, SERPINA5, SERPINA9, SERPINB1, SERPINB13, SERPINB4, SERPINB5, SERPINB8, SERPINC1, SERPIND1, SERPINE1, SERPINE2, SERPINF1, SERPINF2, SERPING1, SERPINH1, SEZ6L, SF3B4, SFRP1, SFRP4, SFTPB, SFTPD, SGK3, SH3BGRL2, SH3BGRL3, SH3BP2, SH3GLB2, SHANK3, SHBG, SHH, SHMT1, SIAE, SIGLEC1, SIGLEC12, SIGLEC14, SIGLEC5, SIGLEC6, SIGLEC7, SIGLEC9, SIRPA, SIRPB1, SIRPG, SLAMF6, SLAMF7, SLIT2, SLITRK1, SLITRK3, SLITRK5, SLITRK6, SLMAP, SLPI, SMAD1, SMAP1, SMOC1, SMOC2, SMPD1, SMPDL3A, SNAP29, SNCA, SNPH, SNUPN, SNX1, SNX8, SOD3, SORCS1, SORD, SPARC, SPARCL1, SPART, SPATA20, SPHK1, SPHK2, SPINK1, SPINK2, SPINK4, SPINK5, SPINK6, SPINK7, SPINT1, SPINT2, SPINT3, SPOCK2, SPOCK3, SPON1, SPON2, SPP1, SRA1, SRGN, SRI, SRL, ST13, ST3GAL1, ST3GAL6, ST6GALNAC6, ST8SIA6, STAMBP, STAMBPL1, STARD5, STAT3, STAT6, STC1, STIM1, STX7, STX8, SUB1, SULT1A3, SULT2A1, SUMO3, SVEP1, SWAP70, SYK, SYT11, TAC1, TAFA5, TAGLN, TAGLN2, TALDO1, TAPBP, TAPBPL, TAX1BP3, TBCB, TBCE, TCEA2, TCL1A, TCN1, TCN2, TEC, TEK, TEPSIN, TES, TESC, TF, TFF1, TFF2, TFF3, TFPI, TFPI2, TFRC, TG, TGFBI, TGFBR3, TGM2, TGM3, TGM4, THBS1, THBS2, THBS3, THBS4, THG1L, THSD1, THYN1, TIE1, TIGIT, TIMD4, TIMP2, TIMP3, TIMP4, TINAGL1, TIRAP, TLE5, TLL1, TLR1, TLR2, TLR3, TMEFF1, TMEM106A, TMEM106B, TMEM132A, TMEM132B, TMEM132C, TMEM132D, TMEM190, TMEM9, TNC, TNFAIP3, TNFAIP6, TNFAIP8, TNFRSF11B, TNFRSF17, TNFRSF19, TNFRSF1A, TNFRSF1B, TNFRSF21, TNFSF12, TNFSF13B, TNFSF14, TNFSF15, TNFSF8, TNR, TP53I3, TPI1, TPM4, TPP1, TPSAB1, TPSB2, TPST1, TPST2, TRDMT1, TREM1, TREM2, TREML1, TREML2, TRIL, TRIM3, TRIO, TSG101, TSSC4, TSTD1, TTL, TWSG1, TXNDC12, TXNDC15, TXNDC5, TXNL4B, TYRO3, UAP1, UBASH3B, UBE2C, UBE2F, UBE2N, UBLCP1, UBXN2B, UCMA, UGDH, UGT1A1, UGT1A6, ULK3, UNC5B, UNC5C, UNC5D, UPP1, UROD, UROS, USP15, USP8, UST, UXS1, VASN, VAT1, VAV1, VEGFA, VEGFC, VIM, VIT, VNN2, VOPP1, VPS26A, VSIR, VTA1, VTN, VWA1, VWA2, VWC2, VWF, WARS1, WBP2, WFDC1, WFDC2, WFDC5, WFIKKN1, WFIKKN2, WIF1, WWOX, XCL2, XPNPEP1, XRCC4, XXYLT1, YEATS4, YWHAB, ZFAND1, ZG16B, ZYX

Column: 12933_2024_2431_MOESM1_ESM.xls-Table_S2-Unnamed_22
Genes (1713): A1BG, A4GALT, A4GNT, AASDHPPT, ABHD10, ABLIM3, ABO, ACAA1, ACADM, ACADSB, ACADVL, ACAN, ACAP2, ACAT1, ACAT2, ACBD6, ACBD7, ACE, ACOT13, ACP1, ACP5, ACP6, ACSF2, ACVRL1, ACY1, ACYP2, ADA2, ADAM22, ADAM23, ADAM9, ADAMTS13, ADAMTS5, ADAMTSL1, ADAMTSL2, ADGRE2, ADGRF5, ADGRG1, ADH1A, ADH1C, ADH4, ADH5, ADH6, ADH7, ADI1, ADIPOQ, ADK, ADM2, ADPRS, ADSS1, AFM, AGFG1, AGRN, AGRP, AGT, AHSG, AIF1L, AKR1A1, AKR1B1, AKR1C3, AKR1C4, AKR1D1, AKR7A2, AKR7A3, ALAD, ALCAM, ALDH1A1, ALDH2, ALDH3A1, ALDH3B1, ALDH6A1, ALDOB, ALDOC, ALKBH3, ALOX15B, ALPG, AMBP, AMIGO2, AMY1A, AMY2A, AMY2B, ANG, ANGPT1, ANGPT2, ANGPTL1, ANGPTL3, ANGPTL4, ANKRD27, ANTXR1, ANTXR2, ANXA1, ANXA11, ANXA2, ANXA4, ANXA5, ANXA7, AOC1, AOC2, AP1G2, AP2A2, AP4M1, APCS, APLP2, APMAP, APOA1, APOA4, APOA5, APOB, APOBEC3G, APOC1, APOC3, APOE, APOF, APOH, APOL1, APOL3, APP, APRT, ARB2A, ARF4, ARFIP1, ARG1, ARHGAP25, ARHGAP45, ARHGEF25, ARL3, ARL4D, ARPC1B, ARRB1, ARSA, ARSB, ARSK, ART3, ART4, ASAH2, ASF1A, ASGR1, ASIP, ASL, ASPH, ASPN, ASPRV1, ASRGL1, ATF6, ATP1B2, ATRN, ATXN3, AZGP1, B3GALT6, B3GAT3, B3GLCT, B3GNT2, B3GNT8, B4GALT1, B4GALT2, B4GALT6, B4GALT7, BCAM, BCAN, BCAT2, BCHE, BCL10, BDH2, BDNF, BET1L, BID, BIN1, BLVRB, BMP1, BMP7, BMPER, BOC, BOLA1, BOLA3, BPGM, BPHL, BPI, BPIFA2, BPIFB1, BPNT1, BPNT2, BRSK2, BST1, BTC, BTD, BTN3A3, BTNL8, C1QC, C1QL1, C1QTNF3, C1QTNF5, C1QTNF9, C1R, C1RL, C1S, C1orf198, C1orf56, C3, C4BPA, C5, C6, C7, C8G, C9, CA1, CA10, CA11, CA12, CA13, CA3, CA6, CA8, CACNA2D3, CACYBP, CADM1, CALB2, CALCB, CALCOCO2, CAMK2D, CAMP, CAPG, CAPN2, CASP3, CASS4, CAT, CBL, CBLN1, CBLN4, CBR1, CBR3, CCDC126, CCDC134, CCDC50, CCDC80, CCL11, CCL14, CCL15, CCL16, CCL17, CCL18, CCL19, CCL21, CCL22, CCL23, CCL25, CCL27, CCL28, CCL3, CCL3L1, CCL5, CCL7, CCL8, CCM2, CCN4, CCN5, CCNH, CCS, CCT5, CD109, CD14, CD160, CD177, CD200, CD200R1, CD209, CD244, CD248, CD274, CD300A, CD300C, CD33, CD36, CD4, CD46, CD48, CD55, CD58, CD59, CD5L, CD68, CD7, CD72, CD86, CD8A, CDCP1, CDH17, CDH5, CDHR5, CDKN1B, CDNF, CDON, CEACAM8, CEL, CELA2A, CEMIP2, CES1, CETN3, CFD, CFH, CFHR1, CFHR2, CFHR3, CFHR4, CFHR5, CFI, CFL2, CHAD, CHGA, CHGB, CHI3L1, CHI3L2, CHIT1, CHKB, CHL1, CHMP2B, CHRD, CHRDL2, CHST11, CHST12, CHST15, CHST4, CHST9, CILP2, CINP, CKMT1A, CKMT2, CLEC11A, CLEC12A, CLEC1B, CLEC3B, CLEC4C, CLEC4G, CLIC5, CLINT1, CLMP, CLN5, CLPS, CLSTN1, CLSTN2, CMBL, CMPK1, CNDP1, CNN1, CNP, CNPY3, CNRIP1, CNTFR, CNTN1, CNTN2, CNTN4, CNTN5, CNTNAP2, COCH, COL10A1, COL15A1, COL18A1, COL1A1, COL28A1, COL2A1, COL3A1, COL6A1, COL6A2, COL6A3, COL9A1, COLEC10, COLEC11, COLEC12, COLGALT1, COMP, COMT, CP, CPA4, CPB1, CPB2, CPLX1, CPLX2, CPM, CPN2, CPNE1, CPOX, CPQ, CPXM1, CPZ, CR1, CR2, CRABP2, CRADD, CRAT, CREB3L4, CREG1, CRELD1, CRH, CRHBP, CRIPTO, CRISP2, CRISPLD2, CRLF1, CRNN, CROT, CRP, CRTAC1, CRTAM, CRYBB1, CRYGD, CRYZ, CSF1R, CSF2RB, CSGALNACT2, CSK, CSRP1, CST1, CST2, CST3, CST4, CST5, CST6, CST7, CTRB1, CTRB2, CTSB, CTSD, CTSE, CTSF, CTSH, CTSO, CTSS, CTSV, CTSZ, CX3CL1, CXCL1, CXCL10, CXCL11, CXCL12, CXCL16, CXCL5, CXCL6, CXCL8, CXCL9, CYB5A, CYB5D2, CYB5R2, CYRIB, CYTL1, DAPK2, DAPP1, DARS1, DARS2, DBI, DBNL, DCLK1, DCTD, DCTPP1, DCXR, DDOST, DDT, DECR1, DECR2, DEF6, DEFA5, DEFB1, DEFB104A, DEFB4A, DHX58, DKK1, DKK3, DLD, DLK1, DLK2, DLL1, DLL4, DMKN, DNAJA4, DNAJB1, DNAJB11, DNAJB12, DNAJB14, DNAJB4, DNAJB6, DNAJB9, DNAJC10, DNAJC17, DNAJC27, DNAJC30, DNER, DNPH1, DOC2B, DOK2, DPEP1, DPEP2, DPP7, DPT, DPY30, DSC2, DSCAM, DSG2, DTD1, DTD2, DTX3L, DTYMK, DUSP28, DUT, DYNLL2, EBI3, ECH1, ECHS1, ECI1, ECI2, ECM1, EDAR, EDIL3, EFEMP1, EFNA3, EFNA5, EFNB2, EGF, EGFLAM, EGFR, EGLN1, EHBP1, EIF1AD, EIF2B1, ELANE, ELMO1, EMILIN3, ENDOU, ENG, ENGASE, ENO2, ENO3, ENPEP, ENPP2, ENPP5, ENPP6, ENPP7, ENTPD1, ENTPD5, ENTPD6, EPB41, EPHA1, EPHA10, EPHA2, EPHA4, EPHA5, EPHB1, EPHB2, EPHB4, EPHB6, EPO, ERAP1, ERAP2, ERBB3, ERLEC1, ERO1B, ESAM, ESD, ESM1, ESS2, ETFA, EVA1C, EVL, F10, F11, F13B, F2, F5, F7, FABP1, FABP2, FABP4, FAH, FAHD1, FAIM, FAM151A, FAM171A1, FAM171B, FAM177A1, FAM20A, FAM20B, FAM234B, FAM3B, FAM3D, FAP, FAS, FASN, FBLN1, FBLN5, FBP1, FBP2, FCER2, FCGR2A, FCGR2B, FCGR3A, FCGR3B, FCMR, FCN1, FCN2, FCN3, FCRL1, FCRL3, FCRL4, FCRL6, FCRLB, FER, FETUB, FGF2, FGF23, FGFBP1, FGFBP3, FGFR1, FGFR3, FGG, FGL1, FGL2, FGR, FH, FHIT, FIS1, FJX1, FKBP1B, FKBP2, FKBP4, FKBP7, FLII, FLRT2, FLRT3, FLT1, FLT4, FMOD, FN1, FOLH1, FOLR2, FOLR3, FOXO3, FRZB, FSTL1, FSTL3, FSTL4, FTCD, FTL, FUT3, FUT5, FUT8, G3BP1, GAA, GABARAPL2, GALNT13, GALNT16, GALP, GAPDH, GAS1, GAS6, GATM, GBP1, GBP2, GC, GCA, GCKR, GCLM, GDF15, GDI2, GFER, GFRA1, GFRA2, GFRAL, GFUS, GGH, GGPS1, GHR, GIP, GKN2, GLB1, GLCE, GLIPR1, GLIPR2, GLO1, GLRX, GLRX2, GLRX3, GLTPD2, GLUL, GM2A, GMDS, GMPR, GMPR2, GNLY, GNMT, GNPDA1, GNPNAT1, GNPTG, GNRH2, GNS, GOLM1, GOLM2, GP1BA, GP5, GP6, GPC1, GPC5, GPC6, GPCPD1, GPD1, GPNMB, GPT, GPX7, GRAMD1C, GRAP, GRAP2, GREM1, GREM2, GRHPR, GRN, GSN, GSR, GSS, GSTA1, GSTM1, GSTM3, GSTM4, GSTO1, GSTP1, GSTT2B, GSTZ1, GUCA2B, GUK1, GUSB, GXYLT1, GZMA, GZMB, GZMK, GZMM, H1-10, H6PD, HABP4, HADH, HAGH, HAPLN1, HAVCR1, HAVCR2, HBEGF, HBQ1, HBZ, HDGF, HDGFL3, HDHD2, HDHD3, HEBP1, HEXB, HEXIM1, HEXIM2, HGD, HGF, HGFAC, HHIP, HIBCH, HINT1, HK2, HMBS, HMGCS2, HMOX1, HNRNPAB, HOMER2, HP, HPCAL1, HPGDS, HPSE, HRG, HS3ST3B1, HS6ST1, HS6ST3, HSD17B14, HSF1, HSP90B1, HSPA13, HSPB1, HSPG2, HTATIP2, HTN3, HTRA1, HYAL1, IBSP, ICAM1, ICAM4, ICAM5, IDH1, IDI1, IDI2, IDO1, IDUA, IFI16, IFIT3, IFNAR1, IFNGR1, IFNL3, IFNLR1, IGDCC4, IGF1R, IGF2R, IGFALS, IGFBP1, IGFBP2, IGFBP3, IGFBP4, IGFBP5, IGFBP6, IGFBP7, IGFLR1, IGLL1, IGLON5, IGSF3, IGSF8, IHH, IL10RB, IL11RA, IL12B, IL12RB1, IL15RA, IL16, IL17B, IL17RA, IL17RD, IL18R1, IL18RAP, IL1R1, IL1R2, IL1RAP, IL1RN, IL20RA, IL22, IL22RA2, IL27RA, IL2RA, IL2RB, IL33R, IL36R, IL5RA, IL6R, IL6ST, IL7R, IL9, INHBA, INHBB, INHBC, INPP5B, INSL5, INSR, IRAG1, IRAK4, IRF2, IRF3, ISG15, ISLR2, ISOC1, ITGA2, ITIH1, ITIH2, ITIH3, ITIH4, ITIH5, ITLN1, ITPA, ITPKA, IVD, JAG1, JUND, KCNAB2, KDR, KIAA1549L, KIR2DL3, KIR2DL4, KIRREL2, KIT, KL, KLB, KLC1, KLK10, KLK11, KLK12, KLK13, KLK14, KLK3, KLK7, KLK8, KLKB1, KLRB1, KNG1, KPNA2, KPNA6, KREMEN1, KRT1, KRT20, KRT5, KYAT3, KYNU, LACRT, LAG3, LAMC2, LANCL1, LAP3, LARGE1, LAYN, LBP, LCN1, LCN2, LCP1, LCT, LDHA, LDHB, LDHC, LDLRAP1, LEAP2, LECT2, LEFTY2, LEPR, LGALS2, LGALS3, LGALS3BP, LGALS4, LGALS9, LGALSL, LGMN, LGR4, LGR5, LHB, LIFR, LILRA2, LILRA4, LILRA5, LILRA6, LILRB1, LILRB2, LILRB3, LILRB5, LIMA1, LINGO1, LIPN, LMAN2, LMAN2L, LOXL3, LPO, LRIG1, LRIG3, LRP10, LRP11, LRP12, LRP4, LRP8, LRPAP1, LRRC15, LRRC32, LRRC4B, LRRC4C, LRRTM2, LRRTM4, LSAMP, LTBP4, LTF, LUM, LY75, LY9, LYPD3, LYPLAL1, LYVE1, LYZ, LZIC, MAGI2, MAN1A2, MAN1C1, MAN2B2, MANBA, MANEA, MANF, MANSC1, MANSC4, MAP1LC3A, MAP2K1, MAP2K3, MAP3K3, MAPK12, MAPK13, MAPK3, MAPK8, MAPK9, MAPKAPK2, MAPRE1, MAPRE2, MARK3, MASP1, MATN2, MATN3, MATN4, MAX, MBL2, MCEE, MCEMP1, MCF2L, MCL1, MDGA1, MDGA2, MDH1, MDK, MESD, MET, METAP1, METTL24, MFAP2, MFAP4, MFGE8, MFNG, MGAT1, MGAT2, MGAT4B, MGAT4C, MGP, MIA, MIF, MINPP1, MLN, MMAB, MMP1, MMP10, MMP12, MMP13, MMP16, MMP19, MMP2, MMP7, MMP8, MMP9, MPG, MPO, MPPED2, MPST, MRC1, MRC2, MSMB, MSMP, MSR1, MST1, MTHFD1, MTHFD2, MTHFS, MTHFSD, MTRF1L, MUC16, MUSK, MVD, MX1, MXRA7, MXRA8, MYBPC1, MYOC, MYOM2, MYORG, MYZAP, NAAA, NADK, NAGK, NAGLU, NAGPA, NANS, NAP1L4, NAPG, NAXE, NBL1, NCAM1, NCAM2, NCAN, NCF1, NCR1, NDE1, NDRG3, NDST1, NECTIN2, NECTIN4, NEGR1, NEK7, NELL1, NEO1, NETO1, NFASC, NFKB1, NHEJ1, NID1, NID2, NIT2, NLGN1, NLGN2, NMB, NME2, NME4, NMRAL1, NMRK1, NMT1, NMT2, NNMT, NOG, NOTCH1, NOTCH3, NOTUM, NPDC1, NPL, NPNT, NPPA, NPPB, NPTX1, NPTX2, NPTXR, NPW, NQO1, NQO2, NRBP1, NRCAM, NRP1, NRP2, NRXN3, NSF, NSFL1C, NT5C, NT5C2, NT5C3A, NT5C3B, NT5DC3, NT5E, NT5M, NTF3, NTM, NTN1, NTN4, NTNG1, NTRK2, NTRK3, NUCB1, NUDCD3, NUDT12, NUDT2, NUDT5, NUDT9, OAF, OBP2B, OGN, OLA1, OLFM1, OLFM2, OLFML3, OLR1, OMD, OMG, OPCML, OSMR, OVCA2, OXT, P4HB, PAICS, PAK4, PAM, PARK7, PARP1, PARVA, PATE4, PAWR, PCBD1, PCBD2, PCDH10, PCDH9, PCNP, PCOLCE, PCOLCE2, PCSK1, PCSK2, PCSK7, PCSK9, PCYOX1, PDCD1LG2, PDCD5, PDCD6, PDCD6IP, PDE4A, PDE5A, PDGFA, PDGFD, PDGFRA, PDGFRB, PDGFRL, PDHX, PDIA5, PDK1, PDLIM1, PDLIM4, PDXK, PEAR1, PEBP1, PECR, PELO, PENK, PEX14, PF4, PF4V1, PFKM, PGD, PGLS, PGLYRP1, PGLYRP2, PGLYRP3, PGM1, PGM2, PGP, PHPT1, PI3, PIANP, PIGR, PIK3CG, PILRA, PIP, PIP4K2A, PKDCC, PKLR, PKM, PKP2, PLA2G12B, PLA2G2A, PLA2G7, PLA2R1, PLAAT2, PLAT, PLAU, PLAUR, PLCG1, PLCG2, PLD3, PLEK, PLEKHA1, PLEKHA7, PLG, PLOD2, PLOD3, PLTP, PLXNA1, PLXNA4, PLXNB2, PLXNC1, PLXND1, PMEL, PMM1, PMM2, PMVK, PNKP, PNLIP, PNLIPRP1, PNLIPRP2, PNP, POFUT1, POFUT3, POGLUT1, POGLUT3, POLI, POLM, POMC, POMGNT2, POR, POSTN, PPA1, PPA2, PPCS, PPIC, PPID, PPIE, PPIH, PPIL1, PPP1R14A, PPP1R1A, PPP2R5A, PPT1, PRCP, PRDX1, PRDX6, PREP, PRG3, PRKCA, PRKCB, PRKCSH, PROC, PROK2, PROS1, PRPSAP1, PRPSAP2, PRSS1, PRSS2, PRSS22, PRSS27, PRSS3, PRSS57, PRSS8, PRTN3, PRXL2A, PSAP, PSAPL1, PSAT1, PSG3, PSG4, PSG5, PSG7, PSG9, PSMB1, PSMB4, PSMD9, PSME1, PSME2, PTEN, PTGDS, PTGES2, PTGFRN, PTGR1, PTGR3, PTHLH, PTK7, PTN, PTPN7, PTPN9, PTPRJ, PTPRS, PTPRU, PXDN, PYGL, PYY, PZP, QDPR, QPCT, QPCTL, QSOX2, RAB1A, RAB21, RAB22A, RAB31, RAB6B, RAD23B, RAD51D, RALB, RAP1GDS1, RARRES1, RARRES2, RBM17, RBP1, RBP4, RBP5, RBP7, RCAN1, RCN1, RECQL, REG1A, REG1B, REG3A, REG3G, REG4, RELT, REN, RET, RETN, REXO2, RFESD, RFK, RGMA, RGMB, RGS18, RHOC, RIDA, RIGI, RIPK2, RMDN1, RNASE1, RNASE2, RNASE3, RNASE4, RNASE6, RNASET2, RNPEP, ROBO1, ROBO2, ROR1, ROR2, RPE, RPIA, RPN1, RPS6KA1, RRM1, RRM2B, RSPO1, RSPO3, RSPO4, RTN4IP1, RTN4R, RTP4, S100A12, S100A14, S100A16, S100A2, S100A4, S100A6, S100A7, S100A9, SAA1, SAA2, SAA4, SAR1A, SARS2, SAT2, SBDS, SCARA5, SCARF1, SCARF2, SCG3, SCGB3A1, SCGN, SCIN, SCO2, SCUBE1, SCUBE3, SDCBP2, SDF2, SDF2L1, SDSL, SECTM1, SELE, SELENOM, SELENOW, SELL, SELP, SELPLG, SEMA3C, SEMA3E, SEMA3G, SEMA4A, SEMA4C, SEMA4D, SEMA5A, SEMA6A, SEMA6B, SEMA7A, SEPSECS, SERPINA1, SERPINA10, SERPINA11, SERPINA12, SERPINA3, SERPINA4, SERPINA5, SERPINA9, SERPINB1, SERPINB13, SERPINB4, SERPINB5, SERPINB8, SERPINC1, SERPINE1, SERPINE2, SERPINF1, SERPINF2, SERPING1, SERPINH1, SEZ6L, SF3B4, SFRP1, SFRP4, SFTPB, SFTPD, SGK3, SH3BGRL2, SH3BGRL3, SH3BP2, SH3GLB2, SHANK3, SHBG, SHH, SHMT1, SIAE, SIGLEC1, SIGLEC12, SIGLEC14, SIGLEC5, SIGLEC6, SIGLEC7, SIGLEC9, SIRPA, SIRPB1, SIRPG, SLAMF6, SLAMF7, SLIT2, SLITRK1, SLITRK3, SLITRK5, SLITRK6, SLMAP, SLPI, SMAD1, SMAP1, SMOC1, SMOC2, SMPD1, SMPDL3A, SNAP29, SNCA, SNPH, SNUPN, SNX1, SNX8, SOD3, SORCS1, SORD, SPARC, SPARCL1, SPART, SPATA20, SPHK1, SPHK2, SPINK1, SPINK2, SPINK4, SPINK5, SPINK6, SPINK7, SPINT1, SPINT2, SPINT3, SPOCK2, SPOCK3, SPON1, SPON2, SPP1, SRA1, SRGN, SRI, SRL, ST13, ST3GAL1, ST3GAL6, ST6GALNAC6, ST8SIA6, STAMBP, STAMBPL1, STARD5, STAT3, STAT6, STC1, STIM1, STX7, STX8, SUB1, SULT1A3, SULT2A1, SUMO3, SVEP1, SWAP70, SYK, SYT11, TAC1, TAFA5, TAGLN, TAGLN2, TALDO1, TAPBP, TAPBPL, TAX1BP3, TBCB, TBCE, TCEA2, TCL1A, TCN1, TCN2, TEC, TEK, TEPSIN, TES, TESC, TF, TFF1, TFF2, TFF3, TFPI, TFPI2, TFRC, TG, TGFBI, TGFBR3, TGM2, TGM3, TGM4, THBS1, THBS2, THBS3, THBS4, THG1L, THSD1, THYN1, TIE1, TIGIT, TIMD4, TIMP2, TIMP3, TIMP4, TINAGL1, TIRAP, TLE5, TLL1, TLR1, TLR2, TLR3, TMEFF1, TMEM106A, TMEM106B, TMEM132A, TMEM132B, TMEM132C, TMEM132D, TMEM190, TMEM9, TNC, TNFAIP3, TNFAIP6, TNFAIP8, TNFRSF11B, TNFRSF17, TNFRSF19, TNFRSF1A, TNFRSF1B, TNFRSF21, TNFSF12, TNFSF13B, TNFSF14, TNFSF15, TNFSF8, TNR, TP53I3, TPI1, TPM4, TPP1, TPSAB1, TPSB2, TPST1, TPST2, TRDMT1, TREM1, TREM2, TREML1, TREML2, TRIL, TRIM3, TRIO, TSG101, TSSC4, TSTD1, TTL, TWSG1, TXNDC12, TXNDC15, TXNDC5, TXNL4B, TYRO3, UAP1, UBASH3B, UBE2C, UBE2F, UBE2N, UBLCP1, UBXN2B, UCMA, UGDH, UGT1A1, UGT1A6, ULK3, UNC5B, UNC5C, UNC5D, UPP1, UROD, UROS, USP15, USP8, UST, UXS1, VASN, VAT1, VAV1, VEGFA, VEGFC, VIM, VIT, VNN2, VOPP1, VPS26A, VSIR, VTA1, VTN, VWA1, VWA2, VWC2, VWF, WARS1, WBP2, WFDC1, WFDC2, WFDC5, WFIKKN1, WFIKKN2, WIF1, WWOX, XCL2, XPNPEP1, XRCC4, XXYLT1, YEATS4, YWHAB, ZFAND1, ZG16B, ZYX
